Paper: PMC5346212
Gene lists read by software from the paper's tables and supplementary files (Rummagene). Names were converted to human gene symbols, whatever the organism studied; row order is not kept.

Column: 13287_2017_512_MOESM2_ESM.xlsx-Fig_7-GeneName_RCUT
Genes (36): ACTL8, ACVRL1, ALDH1L1, BANK1, C3orf80, CCL5, CDH15, CLDN1, COL10A1, CORIN, CPNE7, CSF2, CSF3, E2F7, EPHA4, EREG, ERICH2, FIBIN, HPSE, HRK, IGDCC4, ITGBL1, KCNMA1, KLHDC7B, LAMP3, NTM, POSTN, PSG9, PTX3, SAA1, SERPINB2, SORCS2, SPOCK2, TMEM178B, TNFSF4, VEPH1

Column: 13287_2017_512_MOESM2_ESM.xlsx-supplement-Unnamed_6
Genes (1307): AADACL3, ABAT, ABCA4, ABCA6, ABCA8, ABCC6, ABCC9, ABCG4, ABLIM3, ABTB3, ACAN, ACER2, ACKR3, ACOT4, ACP3, ACP5, ACSBG2, ACSL5, ACSS3, ACTL8, ACVR1C, ACVRL1, ADAM11, ADAM12, ADAM22, ADAM32, ADAMTS16, ADAMTS19, ADAMTS9, ADCK2, ADGRE2, ADGRG1, ADGRL2, ADGRL3, ADGRL4, ADH1C, ADM2, ADORA2A, ADRA1D, ADRA2A, ADRB2, ADTRP, AFAP1L1, AFAP1L2, AGFG2, AGMAT, AGRP, AKAP4, AKR1B10, AKR1B15, AKR1C1, AKR1C3, ALDH1A2, ALDH1A3, ALDH1L1, ALDH2, ALDOB, ALKAL2, ALPL, AMDHD2, ANGPT2, ANGPTL1, ANKFY1, ANKRD1, ANKRD29, ANKRD33B, ANKRD44, ANLN, ANO1, ANXA3, APBB1IP, APCDD1L, APOC1, APOD, ARAP2, AREG, ARHGAP11A, ARHGAP22, ARHGAP25, ARHGAP28, ARHGAP9, ARHGEF10, ARHGEF26, ARHGEF35, ARHGEF5, ARHGEF7, ASCL2, ASF1B, ASMT, ASPN, ASXL2, ATG4C, ATOH8, ATP10A, ATP6V0D2, ATP8A1, ATP8B1, ATP8B3, ATPAF1, B3GALT2, B3GNT5, BAALC, BACE2, BAIAP2L2, BAIAP3, BANK1, BATF2, BATF3, BBC3, BCAR1, BCHE, BCL2A1, BCO2, BIRC3, BIRC5, BMP1, BMP3, BMP8A, BNC1, BRINP1, BRIP1, BRK1, BST2, BUB1B, C16orf90, C17orf107, C1QTNF9, C1QTNF9B, C1orf167, C1orf21, C1orf226, C3, C3orf80, C5orf63, C6orf132, CA9, CABLES1, CACNA1G, CACNG7, CADPS, CALB2, CAMK2B, CAPG, CARD10, CARD16, CARMIL1, CASP1, CATSPER1, CATSPER2, CATSPERT, CAV1, CAV3, CBLN3, CCBE1, CCDC102B, CCDC116, CCDC15, CCDC150, CCDC152, CCDC171, CCDC181, CCDC192, CCDC3, CCDC30, CCDC33, CCDC69, CCDC80, CCDC9, CCER2, CCK, CCL2, CCL20, CCL3, CCL5, CCL7, CCNDBP1, CCNF, CCNO, CCR1, CCR10, CCR7, CCRL2, CD109, CD19, CD24, CD247, CD28, CD36, CD69, CDA, CDC25C, CDC42EP3, CDC6, CDCA3, CDCA7, CDCP1, CDH15, CDH3, CDH6, CDK2AP2, CDK6, CDKN2A, CDKN2B, CDKN3, CEBPA, CELSR2, CEMIP, CEND1, CENPI, CEP55, CFAP144, CFAP251, CFAP58, CFAP97D1, CFB, CFH, CFHR3, CGA, CGNL1, CH25H, CHD2, CHI3L1, CHRFAM7A, CHRM2, CHRNA1, CHRNA5, CHRNA7, CHRNE, CHST1, CHST2, CILP2, CIMAP1B, CITED1, CKAP2L, CKS2, CLDN1, CLDN14, CLDN3, CLDN4, CLEC11A, CLEC19A, CLEC2B, CLEC3B, CLIC6, CLMB, CLSPN, CLU, CMKLR2, CMPK2, CNGB1, CNIH3, CNRIP1, CNTN1, CNTN6, CNTNAP5, CNTRL, COL10A1, COL16A1, COL19A1, COL21A1, COL25A1, COL4A4, COL6A1, COL6A2, COL6A3, COL8A2, COLEC12, COLGALT2, COMP, CORIN, CORO2B, COX18, COX6A2, COX8C, COXFA4L3, CPAMD8, CPNE5, CPNE7, CPPED1, CPZ, CRELD2, CRHR1, CRHR2, CRIP1, CRYM, CSF2, CSF3, CSGALNACT1, CST1, CST6, CT55, CTSH, CTSK, CTSS, CTSV, CUZD1, CX3CL1, CXCL1, CXCL10, CXCL11, CXCL12, CXCL14, CXCL2, CXCL3, CXCL5, CXCL6, CXCL8, CXCR6, CXorf49B, CYB5R2, CYBRD1, CYFIP2, CYP1B1, CYP3A7, CYS1, DCLK1, DCSTAMP, DDIT3, DEF6, DEFB104B, DEFB121, DENND2C, DENND2D, DENND3, DEPDC4, DGAT2, DGKA, DGKZ, DHRS11, DHX57, DHX58, DIO2, DIO3, DIP2C, DIRAS2, DIS3L2, DISC1, DKK2, DLGAP5, DMRTA2, DMTN, DNAH2, DNAH5, DNAJB4, DNAJB9, DNAJC12, DNAJC3, DNM3, DNMT3B, DOCK10, DOCK8, DOCK9, DOK7, DPM2, DRC11, DTX4, DUSP23, DUSP26, DYSF, E2F7, EBI3, ECM1, EDIL3, EDN3, EDNRB, EEF1A2, EFEMP1, EFHB, EFNB2, EFR3B, EGFLAM, EGR2, ELAPOR2, ELFN2, ELMOD1, ELOVL3, EMP1, ENTPD1, ENTPD8, EPCAM, EPHA4, EPHB6, EPHX1, EPHX2, EPHX4, EPPK1, EPS8L1, EPSTI1, ERAP2, ERBB3, ERC2, ERCC6L, EREG, ERICH2, ERICH5, ERO1B, ERP27, ESAM, ESCO2, ETV4, EVA1A, EVC, EVC2, EXPH5, EYA1, EYA3, EYA4, F11R, F2RL1, F2RL3, FAAP20, FABP1, FABP3, FAM111B, FAM117B, FAM124A, FAM149A, FAM151A, FAM169A, FAM180A, FAM20A, FAM43B, FAM78B, FAM89A, FANCB, FANCD2, FAP, FAXC, FBN2, FBXL13, FBXL16, FBXL7, FBXO48, FBXW10B, FBXW12, FCGBP, FCMR, FCRL6, FCRLA, FERMT3, FGD4, FGF11, FGF13, FGF5, FGF7, FGF9, FGFR3, FGR, FIBIN, FICD, FJX1, FKBP5, FLI1, FMNL1, FN1, FNDC5, FOLR2, FOLR3, FOSB, FOXD1, FOXD2, FOXL1, FOXS1, FPR1, FRMD3, FRMD4A, FRMD5, FRZB, FSD1L, FXYD2, FXYD5, FZD8, G0S2, GABRE, GAL, GAL3ST4, GALNT14, GALNT5, GALNT6, GAREM1, GAS6, GAST, GATA6, GCA, GDPD4, GFI1B, GFRA1, GFRA4, GH1, GHSR, GIMAP2, GIPC3, GJB2, GKN1, GLDC, GLIS1, GLP2R, GLYAT, GLYCTK, GNA14, GNA15, GNAZ, GNG2, GNG4, GP1BA, GPAT2, GPC4, GPC6, GPER1, GPR142, GPR15, GPR160, GPR18, GPR39, GPR68, GPRC5C, GPRC5D, GPX3, GRAMD1B, GRHL1, GRIA2, GRIA3, GRIK3, GRIN2C, GRIN2D, GRM4, GSAP, GSG1, GSTA3, GSTM1, GSTM3, GSTM5, GTF3C5, GUCY1A1, GYPC, H1-5, H2BC18, H3C10, H3C7, H4C13, HAND1, HAPLN4, HAS1, HAS2, HDAC9, HECW1, HELB, HERC5, HERC6, HERPUD1, HES2, HGF, HHEX, HHIPL1, HIVEP1, HMGA1, HMGA2, HMMR, HNRNPA2B1, HOPX, HOXA13, HOXB5, HOXD1, HPSE, HRK, HS1BP3, HS3ST3A1, HSD17B2, HSPA2, HSPA5, HSPA6, HSPB2, HTR1B, HTR1D, HTRA3, HYOU1, ICAM1, ICAM4, ID1, ID2, ID3, ID4, IFI44, IFI44L, IFIH1, IFIT2, IFNL2, IFT70A, IGDCC4, IGF1, IGF2, IGF2BP3, IGFBP5, IGFL3, IGFN1, IGLON5, IGSF23, IL13RA2, IL16, IL17C, IL18R1, IL18RAP, IL1B, IL1R1, IL20RB, IL24, IL26, IL2RB, IL32, IL33, IL34, IL4I1, IL6, IL6R, IL7, IL7R, INHBB, INPP4B, INSYN2B, IPMK, ISG20, ITGA2B, ITGAD, ITGBL1, ITIH3, ITIH5, ITK, ITPKA, ITPR3, JAKMIP3, JPH2, JPH3, KBTBD11, KCNA3, KCNAB2, KCNC1, KCNE2, KCNE3, KCNE4, KCNG1, KCNH1, KCNJ2, KCNK2, KCNK3, KCNMA1, KCNN4, KCNS3, KCNT2, KCP, KCTD12, KCTD14, KCTD16, KCTD4, KDM7A, KHK, KIAA0408, KIAA1217, KIAA1549L, KIAA1671, KIAA1755, KIAA1958, KIF17, KIF20A, KIF21A, KIF26A, KIF9, KIFC2, KIT, KLF12, KLF2, KLF4, KLHDC7A, KLHDC7B, KLHL15, KLHL23, KLRC1, KMT2A, KNDC1, KNL1, KRT18, KRT37, KRTAP10-6, KRTAP10-9, KRTAP11-1, KRTAP19-1, KRTAP2-3, KRTAP3-1, KRTAP6-1, KYNU, LACC1, LAIR1, LAMC3, LAMP3, LCE2A, LCN8, LDHD, LDLRAD3, LEFTY2, LFNG, LGMN, LHFPL4, LIF, LIMD1, LIMS1, LINGO2, LIPC, LMO2, LMTK1, LOX, LOXL4, LRATD1, LRMDA, LRP2, LRRC17, LRRC2, LRRC4, LRRC8C, LRRN3, LRRN4CL, LSAMP, LSP1, LY6G5B, LYPD1, LYPD5, MAD2L2, MAGEE1, MAGEL2, MAMDC2, MAN1B1, MAN1C1, MANF, MAOB, MAP1B, MAP3K7CL, MAP3K9, MAPK11, MAPK13, MAPKAPK3, MARCHF4, MARVELD2, MASP1, MAST4, MATN3, MATN4, MCF2L, MCHR1, MCM10, MCUB, MECOM, MED18, MEI1, MFAP3L, MGAT5, MGP, MIA2, MICAL2, MILR1, MLKL, MLLT6, MMAB, MME, MMP23B, MMP3, MOB3B, MOCOS, MOK, MON2, MOXD1, MRGPRE, MROH1, MSC, MST1R, MT1A, MT1B, MT1E, MT1HL1, MT1M, MT1X, MT2A, MTMR10, MTR, MTUS1, MX1, MX2, MXRA5, MYBPH, MYH11, MYH2, MYO1A, MYO5B, MYOF, MYOZ3, MYZAP, MZB1, NAA35, NALCN, NAPSA, NAV2, NAV3, NCAM1, NCAM2, NCAPG, NCF1, NCF4, NCR3LG1, NDN, NDNF, NECAB2, NECTIN4, NEDD4, NEK2, NEK8, NES, NETO1, NFATC1, NFE2, NFE2L3, NFXL1, NIBAN1, NKX3-2, NLRP10, NOD1, NOG, NPAS3, NPC1L1, NPFFR1, NPPA, NR0B1, NR2E3, NR3C1, NR6A1, NRCAM, NRG1, NRG2, NRGN, NRP1, NRROS, NRTN, NSG1, NTM, NTN1, NTNG1, NTS, NUDT14, NUF2, NUTM2B, NXPH3, OAS1, OAS2, OAS3, OASL, OAZ3, OIP5, OLAH, OLR1, OOEP, OR10G4, OR1S1, OR1S2, OR5F1, OR6T1, ORC1, ORM1, OSBPL10, OSM, OSR1, OTUD6A, P2RX7, P2RY1, P2RY14, P3H2, PABPC1L, PADI2, PARPBP, PAX6, PBK, PCBP3, PCDH1, PCDHB4, PCSK1, PCSK6, PCSK9, PDE2A, PDE6B, PDE8B, PDGFA, PDGFD, PDIA3, PDK4, PEAR1, PECAM1, PEG10, PENK, PF4, PF4V1, PGAM2, PGAP1, PGM5, PHKA1, PHLDA2, PHLPP2, PHOSPHO2-KLHL23, PI15, PI16, PIERCE1, PIGA, PIK3R3, PIMREG, PITPNC1, PLA2G6, PLAAT4, PLAC8, PLAU, PLB1, PLCB2, PLCE1, PLCH1, PLEK2, PLEKHM3, PLGLB1, PLIN2, PLIN4, PLK5, PLN, PLPP2, PLPPR4, PLSCR4, PLXDC1, PNLIPRP1, PNMA2, PNMA5, PNMA6A, PODXL2, POLR3G, POPDC3, POSTN, PPARGC1A, PPIH, PPIL6, PPL, PPP1R12B, PPP1R14C, PPP1R1C, PPP1R27, PPP2R2B, PRDM12, PRDM5, PREX1, PREX2, PRL, PRLH, PRODH, PROM2, PRPH, PRPH2, PRR21, PRR32, PRRG4, PRRT4, PRSS35, PRXL2A, PSCA, PSG8, PSG9, PTCH1, PTER, PTGER3, PTGER4, PTGIR, PTGIS, PTGS1, PTPRB, PTPRC, PTPRH, PTPRR, PTX3, RAB27B, RAB7B, RAC2, RAD54L, RASGRF1, RASGRF2, RASL11A, RASL11B, RBP4, REN, RENBP, REPS2, RETREG1, RFX8, RGMB, RGS11, RGS16, RGS17, RHBDF2, RHCE, RHPN1, RIBC2, RIMS1, RIMS2, RIMS3, RIMS4, RIPOR2, RIT1, RND2, RNF113B, RNF213, ROBO4, RPGR, RRM2, RSAD2, RSPO1, RTKN2, RUNX1, S100A10, S1PR3, SAA1, SAA2, SAMD12, SARDH, SAT1, SCARA5, SCG2, SCIMP, SCIN, SCN2A, SCN8A, SCN9A, SDC2, SDF2L1, SECTM1, SEL1L, SEMA3C, SEMA4D, SEMA6B, SEMA7A, SEPTIN5, SERHL2, SERPINA3, SERPINB2, SERPINB8, SERPINE1, SFRP1, SGCD, SGCG, SGK3, SGO1, SH2D4A, SH2D5, SH3BP2, SH3TC1, SHC3, SHCBP1, SHISA9, SHISAL1, SIGIRR, SIK1, SIX1, SKA1, SKA3, SLAMF8, SLC14A1, SLC16A12, SLC17A4, SLC17A9, SLC18B1, SLC1A1, SLC20A1, SLC22A15, SLC24A5, SLC25A18, SLC25A47, SLC26A1, SLC27A2, SLC28A1, SLC2A12, SLC2A5, SLC30A3, SLC30A5, SLC34A1, SLC35F2, SLC35F3, SLC38A11, SLC38A5, SLC40A1, SLC43A3, SLC47A1, SLC4A5, SLC4A8, SLC5A3, SLC6A17, SLC7A2, SLC7A4, SLC7A5, SLCO2A1, SLFN11, SLIT2, SLITRK6, SLPI, SMAD6, SMAD9, SMAGP, SMCO2, SMIM43, SMOC2, SMPD3, SNED1, SNTG1, SNTG2, SOBP, SORCS2, SORL1, SOX9, SP100, SP110, SP140, SP6, SP9, SPACA3, SPATA17, SPATA22, SPATA4, SPATA9, SPC25, SPESP1, SPI1, SPINK1, SPINT1, SPINT2, SPNS3, SPOCD1, SPOCK2, SPON1, SPON2, SPPL2B, SRGAP2B, SRGAP3, SRSF12, SSR3, SST, ST13, ST6GAL1, ST6GALNAC3, ST8SIA5, STAC2, STEAP3, STK10, STK3, STMND1, STOX1, STPG4, STXBP5L, STXBP6, SULF1, SUN3, SUSD2, SUSD3, SV2A, SYBU, SYCE3, SYNE3, SYNGAP1, SYT12, SYT2, SYT7, TAAR8, TAC3, TAMALIN, TBX10, TCAIM, TCEA3, TCIM, TCN2, TDRD1, TDRP, TECPR2, TENM2, TENM4, TFAP2A, TFF2, TG, TGFB2, TGM1, THBD, THNSL2, TIGD3, TIMP1, TIRAP, TJP2, TK1, TLR9, TM4SF1, TM6SF1, TMEM108, TMEM130, TMEM150C, TMEM170B, TMEM176A, TMEM176B, TMEM178B, TMEM184A, TMEM215, TMEM235, TMEM255B, TMEM37, TMEM54, TMEM86A, TMEM87A, TMIE, TMOD1, TMSB15A, TNFAIP3, TNFRSF10B, TNFRSF1B, TNFSF10, TNFSF12, TNFSF13B, TNFSF15, TNFSF18, TNFSF4, TNNT2, TNXB, TOM1L2, TOX, TOX2, TPD52L1, TRANK1, TREM1, TRIB3, TRIM14, TRIM47, TRIM6, TRIP12, TRPA1, TRPM5, TRPV2, TRPV4, TSNARE1, TSPAN11, TSPAN8, TSTD2, TTC39A, TTC9B, TTLL7, TUBA4A, TUBB4A, TXLNB, TXNIP, TYRP1, UACA, UBA7, UCK2, UCN2, ULBP1, UPK1A, USP18, UTP25, VAC14, VAMP1, VAV3, VCAM1, VCAN, VDR, VEGFC, VEPH1, VHLL, VIT, VNN1, VSTM4, VWF, WARS1, WDR33, WDR37, WDR86, WNT2B, WNT4, WNT6, XDH, XG, XIRP2, XK, XKR6, YJEFN3, YLPM1, YTHDC1, ZBTB21, ZC3H12C, ZEB2, ZFP64, ZIM2, ZMAT1, ZNF221, ZNF454, ZNF468, ZNF488, ZNF491, ZNF519, ZNF527, ZNF620, ZNF692, ZNF695, ZNF761, ZNF780B, ZNF804A, ZP3, ZPLD1, ZXDA
